Source: Rummagene, which extracts columns of genes from supplementary tables. Genes are given as human symbols even where the study used another organism, and not in the table's order.

Genes (1360): A2M, ABCC4, ACKR1, ACKR3, ACO1, ACTA1, ACTG1, ACVR1B, ACVR1C, ACVR2A, ACVR2B, ACVRL1, ADA2, ADAR, ADCYAP1R1, ADIPOQ, ADIPOR1, ADIPOR2, ADM, ADM2, ADRB1, ADRB2, ADRM1, AEN, AGER, AGRP, AGT, AGTR1, AGTR2, AHNAK, AIMP1, AKT1, AKT2, AKT3, ALB, AMBN, AMELX, AMH, AMHR2, ANGPT1, ANGPT4, ANGPTL1, ANGPTL2, ANGPTL3, ANGPTL4, ANGPTL5, ANGPTL6, ANGPTL7, ANOS1, ANXA6, AP3B1, APLN, APLNR, APOBEC3A, APOBEC3C, APOBEC3F, APOBEC3G, APOBEC3H, APOD, APOH, APOM, AQP9, AR, ARAF, AREG, ARG2, ARRB1, ARTN, AVP, AVPR1A, AVPR1B, AVPR2, AZU1, B2M, BACH2, BCL10, BCL3, BDNF, BECN1, BID, BIRC5, BLNK, BMP1, BMP10, BMP15, BMP2, BMP3, BMP4, BMP5, BMP6, BMP7, BMP8A, BMP8B, BMPR1A, BMPR1B, BMPR2, BPHL, BPI, BPIFA1, BPIFA2, BPIFA3, BPIFB1, BPIFB2, BPIFB3, BPIFB4, BPIFB6, BPIFC, BRAF, BRD8, BST2, BTC, BTK, C3, C3AR1, C5, C5AR1, C5AR2, C8G, CACYBP, CALCA, CALCB, CALCR, CALCRL, CALR, CAMP, CANX, CARD11, CASP3, CAT, CBL, CBLB, CBLC, CCK, CCL1, CCL11, CCL13, CCL14, CCL15, CCL16, CCL17, CCL18, CCL19, CCL2, CCL20, CCL21, CCL22, CCL23, CCL24, CCL25, CCL26, CCL27, CCL28, CCL3, CCL3L1, CCL3L3, CCL4, CCL4L1, CCL4L2, CCL5, CCL7, CCL8, CCN1, CCN2, CCR1, CCR10, CCR3, CCR4, CCR5, CCR6, CCR7, CCR8, CCR9, CCRL2, CD14, CD19, CD1A, CD1B, CD1C, CD1D, CD1E, CD209, CD22, CD244, CD247, CD28, CD320, CD3D, CD3E, CD3G, CD4, CD40, CD40LG, CD48, CD70, CD72, CD74, CD79A, CD79B, CD81, CD86, CD8A, CD8B, CDC42, CDH1, CDK4, CDNF, CELA1, CER1, CETP, CGA, CGB1, CGB2, CGB5, CGB7, CGB8, CHGA, CHGB, CHIT1, CHP2, CHUK, CIITA, CKLF, CLCF1, CLDN4, CLEC11A, CLEC4M, CMA1, CMKLR1, CMTM1, CMTM2, CMTM3, CMTM4, CMTM5, CMTM6, CMTM7, CMTM8, CNTF, CNTFR, COLEC10, COLEC12, CORT, CR2, CRABP1, CRABP2, CREB1, CRH, CRHR1, CRHR2, CRIM1, CRIPTO, CRIPTO3, CRLF1, CRLF2, CRLF3, CRP, CSF1, CSF1R, CSF2, CSF2RA, CSF2RB, CSF3, CSF3R, CSH1, CSH2, CSHL1, CSK, CSPG5, CSRP1, CST4, CTF1, CTLA4, CTSB, CTSE, CTSG, CTSL, CTSS, CX3CL1, CX3CR1, CXCL1, CXCL10, CXCL11, CXCL12, CXCL13, CXCL14, CXCL16, CXCL17, CXCL2, CXCL3, CXCL5, CXCL6, CXCL8, CXCL9, CXCR2, CXCR3, CXCR4, CXCR5, CXCR6, CYBB, CYLD, CYSLTR1, CYSLTR2, DAXX, DCD, DCK, DDX17, DEFA1, DEFA3, DEFA4, DEFA5, DEFA6, DEFB1, DEFB103A, DEFB103B, DEFB104A, DEFB104B, DEFB105A, DEFB105B, DEFB106A, DEFB106B, DEFB107A, DEFB107B, DEFB108B, DEFB110, DEFB112, DEFB113, DEFB114, DEFB115, DEFB116, DEFB118, DEFB119, DEFB121, DEFB123, DEFB124, DEFB125, DEFB126, DEFB127, DEFB128, DEFB129, DEFB130A, DEFB131A, DEFB132, DEFB134, DEFB136, DEFB4B, DES, DHX58, DKK1, DLL4, DMBT1, DUOX1, DUOX2, EBI3, ECD, ECPAS, EDN1, EDN2, EDN3, EDNRA, EDNRB, EED, EGF, EGFR, EIF2AK2, ELANE, ELAVL1, ELN, ENG, EPGN, EPO, EPOR, EPPIN, ERAP1, ERAP2, EREG, ESM1, ESR1, ESR2, ESRRA, ESRRB, ESRRG, F2R, F2RL1, FABP12, FABP2, FABP3, FABP4, FABP5, FABP6, FABP7, FABP9, FAM3B, FAM3C, FAM3D, FAS, FASLG, FCER1G, FCGR2B, FCGR3A, FCGR3B, FCGRT, FCN2, FGA, FGF1, FGF10, FGF11, FGF12, FGF13, FGF14, FGF16, FGF17, FGF18, FGF19, FGF2, FGF20, FGF21, FGF22, FGF23, FGF3, FGF4, FGF5, FGF6, FGF7, FGF8, FGF9, FGFR1, FGFR2, FGFR3, FGFR4, FGFRL1, FGR, FIGNL2, FLT1, FLT3, FLT3LG, FLT4, FOS, FPR1, FPR2, FSHB, FSHR, FURIN, FYN, GAL, GALP, GALR2, GALR3, GAST, GBP2, GCG, GCGR, GDF1, GDF10, GDF11, GDF15, GDF2, GDF3, GDF5, GDF6, GDF7, GDF9, GDNF, GFAP, GH1, GH2, GHR, GHRH, GHRHR, GHRL, GHSR, GIP, GIPR, GKN1, GLP1R, GLP2R, GMFB, GMFG, GNAI1, GNLY, GNRH1, GNRH2, GNRHR, GPER1, GPHA2, GPHB5, GPI, GPR17, GPR32, GPR33, GRAP2, GRB2, GREM1, GREM2, GRK2, GRN, GRP, GSK3B, GUCA2A, GZMB, HAMP, HBEGF, HCK, HCST, HDAC1, HDGF, HDGFL3, HFE, HGF, HJV, HLA-A, HLA-B, HLA-C, HLA-DMA, HLA-DMB, HLA-DOA, HLA-DOB, HLA-DPA1, HLA-DPB1, HLA-DQA1, HLA-DQA2, HLA-DQB1, HLA-DRA, HLA-DRB1, HLA-DRB3, HLA-DRB4, HLA-DRB5, HLA-E, HLA-F, HLA-G, HMGB1, HMOX1, HNF4A, HNF4G, HRAS, HRG, HSP90AA1, HSP90AB1, HSPA1A, HSPA1B, HSPA1L, HSPA2, HSPA4, HSPA5, HSPA6, HSPA8, HTN1, HTN3, HTR1A, HTR3A, HTR3B, HTR3C, HTR3D, HTR3E, IAPP, ICAM1, ICAM2, ICOS, IDO1, IFI30, IFIH1, IFITM1, IFNA1, IFNA10, IFNA13, IFNA14, IFNA16, IFNA17, IFNA2, IFNA21, IFNA4, IFNA5, IFNA6, IFNA7, IFNA8, IFNAR1, IFNAR2, IFNB1, IFNE, IFNG, IFNGR1, IFNGR2, IFNK, IFNL1, IFNL2, IFNL3, IFNLR1, IFNW1, IGF1, IGF1R, IGF2, IGF2R, IGH, IGK, IGL, IKBKB, IKBKE, IKBKG, IL10, IL10RA, IL10RB, IL11, IL11RA, IL12A, IL12B, IL12RB1, IL12RB2, IL13, IL13RA1, IL13RA2, IL15, IL15RA, IL16, IL17A, IL17B, IL17C, IL17D, IL17F, IL17RA, IL17RB, IL17RC, IL17RD, IL17RE, IL18, IL18R1, IL18RAP, IL19, IL1A, IL1B, IL1R1, IL1R2, IL1RAP, IL1RN, IL2, IL20, IL20RA, IL20RB, IL21, IL21R, IL22, IL22RA1, IL22RA2, IL23A, IL23R, IL24, IL25, IL26, IL27, IL27RA, IL2RA, IL2RB, IL2RG, IL3, IL31, IL31RA, IL32, IL33, IL33R, IL34, IL36A, IL36B, IL36G, IL36R, IL36RN, IL37, IL38, IL3RA, IL4, IL4R, IL5, IL5RA, IL6, IL6R, IL6ST, IL7, IL7R, IL9, IL9R, ILK, INHA, INHBA, INHBB, INHBC, INHBE, INPP5D, INS, INS-IGF2, INSL3, INSL4, INSL5, INSL6, INSR, IREB2, IRF1, IRF3, IRF5, IRF7, IRF9, ISG15, ISG20, ISG20L2, ITGAL, ITGAV, ITGB2, ITK, JAG1, JAG2, JAK1, JAK2, JUN, JUND, KCNH2, KDR, KIR2DL1, KIR2DL2, KIR2DL3, KIR2DL4, KIR2DL5A, KIR2DS1, KIR2DS3, KIR2DS4, KIR2DS5, KIR3DL1, KIR3DL2, KIR3DL3, KITLG, KL, KLKB1, KLRC1, KLRC2, KLRC3, KLRC4, KLRD1, KLRK1, KNG1, KRAS, LACRT, LALBA, LANCL1, LAT, LBP, LCK, LCN1, LCN10, LCN12, LCN15, LCN2, LCN6, LCN8, LCN9, LCNL1, LCP2, LEAP2, LECT2, LEFTY1, LEFTY2, LEP, LEPR, LGMN, LGR4, LGR5, LGR6, LHB, LHCGR, LIF, LIFR, LILRB3, LIMS1, LMBR1, LMBR1L, LOC102723407, LOC102724971, LPA, LRP1, LRSAM1, LTA, LTB, LTB4R, LTB4R2, LTBP1, LTBP2, LTBP3, LTBP4, LTBR, LTF, LYN, LYZ, MALT1, MANF, MAP2K1, MAP2K2, MAP3K14, MAP3K8, MAPK1, MAPK14, MAPK3, MAPK8, MAPT, MARCO, MASP1, MASP2, MAVS, MBL2, MC1R, MC2R, MC3R, MC4R, MCHR1, MCHR2, MDK, MET, MIA, MICA, MICB, MIF, MLN, MLNR, MMP12, MMP9, MPL, MPO, MR1, MSR1, MSTN, MTNR1A, MTNR1B, MUC4, MUC5AC, MX1, MX2, MYDGF, NAMPT, NCK1, NCK2, NCOR2, NCR1, NCR2, NCR3, NDP, NDRG1, NEDD4, NENF, NEO1, NFAT5, NFATC1, NFATC2, NFATC3, NFATC4, NFKB1, NFKBIA, NFKBIB, NFKBIE, NFKBIZ, NFYA, NFYB, NFYC, NGF, NGFR, NLRX1, NMB, NMBR, NOD1, NOD2, NODAL, NOS1, NOS2, NOX1, NOX3, NOX4, NOX5, NPFF, NPPA, NPPB, NPPC, NPR1, NPR3, NPY, NR0B1, NR0B2, NR1D1, NR1D2, NR1H2, NR1H3, NR1H4, NR1I2, NR1I3, NR2C1, NR2C2, NR2E1, NR2E3, NR2F1, NR2F2, NR2F6, NR3C1, NR3C2, NR4A1, NR4A2, NR4A3, NR5A1, NR5A2, NR6A1, NRAS, NRG1, NRG2, NRG3, NRG4, NRP1, NRP2, NRTN, NTF3, NTF4, NTS, NUDT6, OAS1, OASL, OBP2A, OBP2B, OGFR, OGN, OLR1, OPRD1, OPRK1, OPRL1, OPRM1, ORM1, ORM2, OSGIN1, OSM, OSMR, OSTN, OXT, OXTR, PAEP, PAK1, PAK2, PAK3, PAK4, PAK5, PAK6, PCSK1, PCSK2, PDCD1, PDF, PDGFA, PDGFB, PDGFC, PDGFD, PDGFRA, PDGFRB, PDGFRL, PDIA2, PDIA3, PDK1, PDYN, PENK, PF4, PF4V1, PGC, PGF, PGLYRP1, PGLYRP2, PGLYRP3, PGLYRP4, PGR, PGRMC2, PI15, PI3, PIK3CA, PIK3CB, PIK3CD, PIK3CG, PIK3R1, PIK3R2, PIK3R3, PIK3R5, PLA2G2A, PLAAT4, PLAU, PLAUR, PLCG1, PLCG2, PLSCR1, PLTP, PLXNA1, PLXNA2, PLXNA3, PLXNA4, PLXNB1, PLXNB2, PLXNB3, PLXNC1, PLXND1, PMCH, PML, PMP2, PNOC, POMC, PPARA, PPARD, PPARG, PPBP, PPIA, PPP3CA, PPP3CB, PPP3CC, PPP3R1, PPP3R2, PPP4C, PPY, PRDX1, PRDX2, PRF1, PRKCA, PRKCB, PRKCG, PRKCQ, PRL, PRLH, PRLHR, PRLR, PROC, PROCR, PROK1, PROK2, PRTN3, PSMB8, PSMC1, PSMC2, PSMC3, PSMC4, PSMC5, PSMC6, PSMD1, PSMD10, PSMD11, PSMD13, PSMD14, PSMD2, PSMD3, PSMD4, PSMD5, PSMD6, PSMD7, PSMD8, PSME1, PSME2, PSME3, PSPN, PTAFR, PTGDR, PTGDR2, PTGDS, PTGER1, PTGER2, PTGER3, PTGER4, PTGFR, PTGS2, PTH, PTH1R, PTH2, PTH2R, PTHLH, PTK2, PTK2B, PTN, PTPN11, PTPN6, PTPRC, PTX3, PYY, QRFP, R3HDML, RABEP1, RABEP2, RAC1, RAC2, RAC3, RAET1E, RAET1G, RAET1L, RAF1, RARA, RARB, RARG, RASGRP1, RASGRP3, RBP1, RBP2, RBP4, RBP5, RBP7, REG1A, REG3G, RELA, RELB, RETN, RETNLB, RFX5, RFXANK, RFXAP, RHOA, RIGI, RLN1, RLN2, RLN3, RNASE2, RNASE3, RNASE7, RNASEL, ROBO1, ROBO2, ROBO3, RORA, RORB, RORC, RSAD2, RXFP1, RXFP2, RXFP3, RXRA, RXRB, RXRG, S100A1, S100A10, S100A11, S100A12, S100A13, S100A14, S100A16, S100A2, S100A3, S100A5, S100A6, S100A7, S100A7A, S100A8, S100A9, S100B, S100G, S100P, S100Z, S1PR1, S1PR2, SAA1, SAA2, SBDS, SCG2, SCGB3A1, SCT, SCTR, SDC1, SDC2, SDC3, SDC4, SECTM1, SEMA3A, SEMA3B, SEMA3C, SEMA3D, SEMA3E, SEMA3F, SEMA3G, SEMA4A, SEMA4B, SEMA4C, SEMA4D, SEMA4F, SEMA4G, SEMA5A, SEMA5B, SEMA6A, SEMA6B, SEMA6C, SEMA6D, SEMA7A, SEMG1, SEMG2, SERPINA3, SERPIND1, SFTPA1, SFTPA2, SFTPD, SH2D1A, SH2D1B, SH3BP2, SHC1, SHC2, SHC3, SHC4, SKIC2, SLC10A2, SLC11A1, SLC22A17, SLC29A3, SLC40A1, SLIT1, SLIT2, SLPI, SLURP1, SOCS1, SOCS3, SOD1, SORT1, SOS1, SOS2, SP1, SPAG11A, SPAG11B, SPINK5, SPP1, SRC, SST, SSTR1, SSTR2, SSTR5, STAB2, STAT1, STAT3, STC1, STC2, STING1, SYK, SYTL1, TAC1, TACR1, TAFA1, TAFA2, TAFA3, TAFA4, TAFA5, TANK, TAP1, TAP2, TAPBP, TAPBPL, TBK1, TCF7L2, TCHHL1, TEC, TEK, TFR2, TFRC, TG, TGFA, TGFB1, TGFB2, TGFB3, TGFBR1, TGFBR2, TGFBR3, THBS1, THPO, THRA, THRB, TIE1, TINAGL1, TK2, TKFC, TLR1, TLR2, TLR3, TLR4, TLR7, TLR8, TMPRSS6, TMSB10, TMSB15A, TMSB15B, TMSB4X, TMSB4Y, TNC, TNF, TNFAIP3, TNFRSF10A, TNFRSF10B, TNFRSF10C, TNFRSF10D, TNFRSF11A, TNFRSF11B, TNFRSF12A, TNFRSF13B, TNFRSF13C, TNFRSF14, TNFRSF17, TNFRSF18, TNFRSF19, TNFRSF1A, TNFRSF1B, TNFRSF21, TNFRSF25, TNFRSF4, TNFRSF6B, TNFRSF8, TNFRSF9, TNFSF10, TNFSF11, TNFSF12, TNFSF13, TNFSF13B, TNFSF14, TNFSF15, TNFSF18, TNFSF4, TNFSF8, TNFSF9, TOR2A, TPM2, TPT1, TRAF3, TRH, TRHR, TRIM22, TRIM27, TRIM5, TRPC4AP, TSHB, TSHR, TSLP, TUBB3, TXK, TXLNA, TYK2, TYMP, TYROBP, UBR1, UBXN1, UCN, UCN2, UCN3, ULBP1, ULBP2, ULBP3, UMODL1, UNC93B1, UTS2, UTS2B, VAV1, VAV2, VAV3, VCAM1, VDR, VEGFA, VEGFB, VEGFC, VEGFD, VGF, VIM, VIP, VIPR1, VIPR2, VTN, WFDC2, WFIKKN1, WNT5A, XCL1, XCL2, XCR1, ZAP70, ZC3HAV1, ZC3HAV1L, ZYX
Column: 210_2023_2900_MOESM1_ESM.xlsx-IRG-AZGP1

Genes (665): ABCA12, ABCB1, ABCG2, ACKR4, ACSF2, ACSL1, ACSL4, ACSM3, ACTG2, ADAM19, ADAMTS9, ADGRA3, ADGRE2, ADGRE3, ADGRF1, ADGRF5, ADGRG3, ADGRG6, ADGRL4, ADH1A, ADH1B, ADH1C, ADM, AGT, AIM2, AKR1B1, ALDH1L2, ALDOB, ALOX5, ALPL, ANGPT2, ANGPTL1, ANGPTL2, ANGPTL4, ANKRD22, ANLN, ANO5, ANXA1, ANXA5, APOBEC1, APOBEC3A, APOL1, AQP8, AQP9, ARHGAP44, ARHGDIB, ASAP1, ATOH1, ATP13A4, ATP2C2, AZGP1, B3GALT1, B3GALT5, B3GNT7, BANK1, BASP1, BCL2A1, BCL6, BDH1, BEST2, BEST4, BGN, BIN2, BIRC3, BMAL2, BMP3, BNIP3, BTK, C1R, C1S, C1orf210, C2, C3, C3AR1, C4B, C4BPA, C4BPB, C5AR1, C9orf152, CA1, CA2, CA7, CALCRL, CAMK1D, CAPN13, CASP1, CASP4, CASP5, CATSPERB, CCDC3, CCDC69, CCDC88A, CCL18, CCL2, CCL23, CCL24, CCL3, CCL3L3, CCL4, CCL4L2, CCN4, CCR1, CCR2, CD163, CD177, CD180, CD27, CD274, CD38, CD44, CD53, CD55, CD69, CD79A, CD80, CD86, CD93, CDC25B, CDH11, CDH3, CDH5, CDHR1, CDK14, CDKN2B, CEMIP, CEP128, CEP170, CES2, CES3, CFB, CFH, CFI, CFTR, CHI3L1, CHI3L2, CHN1, CHP2, CHRDL1, CHST11, CHST15, CHST5, CKB, CLCA1, CLDN1, CLDN8, CLEC4A, CLEC4E, CLEC6A, CLYBL, CNN1, CNNM2, CNTN3, COL12A1, COL15A1, COL1A1, COL1A2, COL3A1, COL4A1, COL4A2, COL5A2, COL6A3, CORO1A, CPA6, CPB1, CR1, CR2, CRACR2A, CSF2RB, CSF3R, CSGALNACT1, CTLA4, CTSK, CWH43, CXCL1, CXCL10, CXCL11, CXCL13, CXCL2, CXCL5, CXCL6, CXCL8, CXCL9, CXCR1, CXCR2, CYBB, CYP27A1, CYP2B6, CYP2J2, CYP2S1, CYRIA, CYSLTR1, CYTH4, CYTIP, CYYR1, DAPP1, DDIT4, DEFB4B, DERL3, DES, DHRS11, DKK1, DMBT1, DOCK2, DOCK8, DRAM1, DSG3, DUOX2, DUOXA2, DYSF, EAF2, EDN3, EDNRA, ELL2, ELMO1, ELOVL5, ENG, ENKUR, ENTPD1, ENTPD5, EPC1, EPHX2, ERO1A, EVI2B, EXPH5, F2R, F2RL2, FADS1, FADS2, FAM162A, FAM3B, FAP, FBN1, FCER1G, FCGR1A, FCGR2A, FCGR2B, FCGR3A, FCN3, FCRL5, FDCSP, FFAR2, FGFR2, FKBP11, FLI1, FLT1, FMO5, FOXP2, FPR1, FPR2, FRAS1, FRZB, FSTL1, FUT8, G0S2, GAL3ST2, GALNT12, GBP1, GBP2, GBP4, GBP5, GCG, GFPT2, GHR, GJA1, GK, GK3, GLCCI1, GLDN, GLIPR1, GLRA2, GLRX, GLT1D1, GMFG, GNA15, GPR183, GPX8, GREM2, GRK5, GUCA2A, GUCA2B, GUCY1A1, GZMK, HAPLN3, HAVCR1, HCAR2, HCAR3, HCLS1, HEG1, HEPACAM2, HGF, HIF1A, HKDC1, HLA-DMA, HLA-DOB, HLA-DRA, HMGCS2, HNF1B, HOXB13, HOXD10, HSD11B2, ICAM1, IDO1, IFI16, IFI30, IFIT3, IFITM1, IFITM2, IFNAR2, IGFBP5, IGSF6, IHH, IKZF3, IL10RA, IL13RA2, IL18RAP, IL1A, IL1B, IL1R1, IL1RN, IL24, IL2RA, IL33, IL6, IL7R, INHBA, INSL5, IRAK3, IRF4, ISX, ITGA2, ITGA5, ITGAX, ITGB2, ITLN1, JAK3, KCNA3, KCND3, KCNJ15, KDR, KLHL5, KLHL6, KLK1, KLK10, KLK6, KMO, KRT6A, KRT6B, KYNU, LAMC2, LAMP3, LAPTM5, LAX1, LCN2, LCP1, LCP2, LGALS2, LILRA1, LILRA3, LILRA5, LILRB1, LILRB2, LILRB3, LILRB4, LOX, LOXL2, LPCAT1, LRP8, LRRC19, LRRC31, LRRK2, LUM, LY96, LYN, LYZ, MAMDC2, MAOA, MB, MCOLN2, MCTP1, MCUB, ME1, MEDAG, MEP1A, MFAP5, MGAM, MGP, MME, MMP1, MMP10, MMP12, MMP2, MMP3, MMP7, MMP9, MNDA, MOGAT2, MS4A1, MS4A12, MSN, MT1F, MT1G, MT1H, MT1M, MX2, MXRA5, MYH11, MYO1A, MYO1F, MYRFL, MZB1, NABP1, NAMPT, NCF2, NCF4, NCKAP1L, NEDD4L, NFKBIZ, NID1, NMUR2, NNMT, NOS2, NPY4R, NRG1, NTRK2, NXPE1, NXPE2, NXPE3, NXPE4, OAS2, OGN, OLFM4, OLFML2B, OSBPL3, OSM, OSMR, OTOP2, P2RY13, PADI2, PAQR5, PARP14, PARP9, PBLD, PCK1, PCOLCE, PDCD1LG2, PDCD4, PDE3A, PDGFRB, PDK1, PDK2, PDPN, PDZK1IP1, PECAM1, PFKFB3, PHLDA1, PHLPP2, PI15, PI3, PIGZ, PIM2, PITPNC1, PKDCC, PLA1A, PLA2G7, PLAU, PLAUR, PLCD1, PLCE1, PLEK, PLEKHS1, PNLIPRP2, POU2AF1, PPARGC1A, PPP1R1B, PRAC1, PRDM1, PRKG2, PRLR, PROK2, PRR15, PRRX1, PSAT1, PTGDR, PTGS2, PTP4A3, PTPN13, PTPRC, PXDN, PXMP2, RAB31, RAC2, RAPGEFL1, RASGRP3, RASSF2, RBM24, REG1A, REG1B, REG3A, REG4, REP15, RETNLB, RGMB, RGS1, RGS5, RHOH, RIPOR2, RNF152, RNF213, ROBO1, RPS6KA6, RUNDC3B, S100A12, S100A8, S100A9, SAA1, SAA2, SAA2-SAA4, SAMD13, SAMD9L, SAMHD1, SAMSN1, SATB2, SCNN1B, SELE, SELENBP1, SELL, SELP, SELPLG, SEMA4G, SEMA6A, SERPINA3, SERPINB3, SERPINB4, SERPINB5, SERPINB7, SERPINB9, SERPINE1, SERPINE2, SERPING1, SGK2, SLA, SLAMF1, SLAMF6, SLAMF7, SLC10A5, SLC11A1, SLC13A2, SLC16A4, SLC16A9, SLC17A4, SLC22A5, SLC26A2, SLC26A3, SLC26A4, SLC2A3, SLC30A10, SLC36A1, SLC39A5, SLC43A3, SLC4A4, SLC60A1, SLC6A14, SLC6A19, SLC6A20, SLC6A6, SLC7A11, SLC7A5, SLC9A2, SLCO1B3, SLFN11, SLFN5, SOCS3, SOD2, SORBS1, SP140, SPARC, SPARCL1, SPINK4, SPP1, SRGN, SRPX2, ST3GAL1, ST6GAL2, ST8SIA4, STAP1, STAT1, STC1, STEAP4, STOM, STRIP2, STX11, SULT1A2, SYNPO2, SYTL2, TAGAP, TASL, TCEA3, TCN1, TDO2, TFCP2L1, TFEC, TFF1, TFPI, TFPI2, TGFBI, TGM2, THBS2, THEMIS2, THRB, THY1, TIMP1, TLR4, TLR6, TLR8, TM4SF1, TM4SF18, TM4SF20, TMEM141, TMEM156, TMEM163, TMEM236, TMEM45A, TMEM63C, TMEM71, TMEM72, TMEM98, TMIGD1, TMTC1, TNC, TNFAIP6, TNFRSF11B, TNFRSF17, TNFRSF9, TNIP3, TPH1, TRABD2A, TREM1, TRIB2, TRIM22, TRPM6, TSPAN7, TTPA, UBD, UGT2A3, UNC13D, UNC5CL, VCAM1, VCAN, VIPR1, VNN1, VNN2, VSIG1, VSIG2, VSNL1, VSTM2A, VWF, WARS1, WIPF1, WNK4, WNT5A, ZBP1, ZBTB7C, ZG16, ZNF704, ZNF91
Column: 210_2023_2900_MOESM1_ESM.xlsx-DEgs-id

Genes (1821): A2M, AADAC, ABCA1, ABCA12, ABCA5, ABCA8, ABCB1, ABCC4, ABCC9, ABCD2, ABCE1, ABCG2, ABHD12B, ABI3BP, ACAT2, ACE2, ACHE, ACKR1, ACKR4, ACOD1, ACP3, ACP5, ACSL1, ACSL4, ACTA2, ACTG2, ADA, ADA2, ADAM12, ADAM19, ADAM28, ADAM8, ADAM9, ADAMDEC1, ADAMTS1, ADAMTS12, ADAMTS2, ADAMTS5, ADGRA2, ADGRE1, ADGRE2, ADGRE3, ADGRF1, ADGRF5, ADGRG3, ADGRG6, ADGRG7, ADGRL2, ADGRL3, ADGRL4, ADH1B, ADM, ADORA3, AEBP1, AGMO, AGPAT4, AGT, AHNAK2, AICDA, AIF1, AIM2, AK1, AK4, AKR1B1, AKR1C2, AKR1C3, AKT3, ALDH1A1, ALDH1A2, ALDH1B1, ALDH1L2, ALDOB, ALOX5, ALOX5AP, ALPL, AMOT, AMPD1, ANGPT2, ANGPTL1, ANGPTL2, ANGPTL4, ANKRD22, ANKRD36, ANKRD36B, ANKRD36C, ANKRD44, ANO5, ANO6, ANO7, ANPEP, ANTXR1, ANXA1, ANXA10, ANXA3, ANXA5, ANXA6, AOAH, AP1S2, AP1S3, APBB1IP, APCDD1, APLNR, APOBEC1, APOBEC3A, APOBEC3B, APOBEC3C, APOBEC3G, APOD, APOL1, APOL2, APOOL, AQP1, AQP5, AQP8, AQP9, AREG, ARFGAP3, ARHGAP15, ARHGAP25, ARHGAP28, ARHGAP29, ARHGAP30, ARHGAP31, ARHGAP9, ARHGDIB, ARHGEF6, ARID5A, ARID5B, ARL14, ARRB2, ART3, ASAP1, ASPHD2, ASPN, ASRGL1, ASS1, ATF3, ATL1, ATM, ATP12A, ATP2B4, ATP6V0D2, ATP7B, ATP8B2, AVPI1, AXL, AZGP1, B3GNT5, B4GALNT2, BACE2, BAG2, BAGE3, BAMBI, BASP1, BATF2, BCAT1, BCL11A, BCL2A1, BCL6, BEST1, BEST4, BGN, BHLHA15, BHLHE40, BICC1, BIN2, BIRC3, BMP2, BMP3, BMP4, BMP5, BMP6, BMP8A, BNC2, BNIP3, BNIP5, BRINP3, BST1, BST2, BTG2, BTK, BTNL3, C12orf75, C1QA, C1QB, C1QC, C1R, C1S, C1orf162, C2, C2orf15, C3AR1, C4B, C4BPA, C4BPB, C5AR1, C5AR2, C7, CA12, CA13, CA7, CA8, CACNA1D, CACNA2D1, CACNA2D2, CADM1, CALCRL, CALD1, CALHM5, CALU, CAMK1D, CAP2, CAPN6, CARD16, CARD6, CARD8, CASP1, CASP10, CASP4, CASP5, CASQ2, CATSPERB, CAV1, CAV2, CAVIN1, CAVIN3, CBR1, CCDC102B, CCDC14, CCDC144A, CCDC3, CCDC60, CCDC69, CCDC80, CCDC88A, CCL11, CCL18, CCL2, CCL20, CCL21, CCL23, CCL24, CCL3, CCL3L3, CCL4, CCL4L2, CCL5, CCL8, CCN1, CCN2, CCN4, CCNL1, CCR1, CCR2, CD109, CD14, CD163, CD177, CD180, CD200, CD209, CD226, CD248, CD27, CD274, CD300A, CD300E, CD34, CD36, CD38, CD4, CD40, CD44, CD48, CD53, CD55, CD68, CD69, CD74, CD79A, CD80, CD84, CD86, CD93, CDA, CDC14A, CDC25B, CDCA7, CDCA7L, CDH11, CDH13, CDH19, CDH3, CDH5, CDH6, CDK14, CEACAM20, CEBPB, CEMIP, CEP128, CEP170, CEP85L, CERCAM, CFAP44, CFB, CFH, CFHR1, CFI, CFL2, CGAS, CH25H, CHAC1, CHGA, CHGB, CHI3L1, CHI3L2, CHL1, CHN1, CHORDC1, CHRDL1, CHRDL2, CHRNA5, CHRNA7, CHST11, CHST15, CIDEC, CLC, CLCA1, CLCN2, CLDN1, CLDN18, CLDN8, CLEC12A, CLEC14A, CLEC1A, CLEC2B, CLEC4A, CLEC4D, CLEC4E, CLEC5A, CLEC6A, CLEC7A, CLIC2, CLIC4, CLIC6, CLIP4, CLK1, CLMP, CMKLR1, CNGA1, CNN1, CNTFR, CNTN3, COL10A1, COL12A1, COL14A1, COL15A1, COL17A1, COL1A1, COL1A2, COL3A1, COL4A1, COL4A2, COL5A2, COL6A1, COL6A2, COL6A3, CORO1A, COX7B, COXFA4L3, CP, CPA3, CPB1, CPE, CPEB4, CPED1, CPM, CPNE8, CPS1, CPVL, CPXM1, CR1, CR1L, CREB3L3, CREB5, CRIP2, CRISPLD2, CRYAB, CRYZ, CSF1R, CSF2, CSF2RA, CSF2RB, CSF3, CSF3R, CSGALNACT1, CSGALNACT2, CST1, CST7, CTLA4, CTSC, CTSE, CTSH, CTSK, CTSL, CXCL1, CXCL10, CXCL11, CXCL12, CXCL14, CXCL17, CXCL2, CXCL3, CXCL5, CXCL6, CXCL8, CXCL9, CXCR1, CXCR2, CXCR4, CYBB, CYBRD1, CYGB, CYP1B1, CYP24A1, CYP26B1, CYP27A1, CYP2B6, CYP2C18, CYP2C19, CYP2C9, CYP3A4, CYP3A5, CYP4F11, CYP4F2, CYP4X1, CYP7B1, CYRIA, CYSLTR1, CYTH4, CYTIP, CYYR1, DAPP1, DCN, DDIT4, DDR2, DDX3Y, DDX60, DDX60L, DEFA5, DEFA6, DEFB4B, DENND3, DENND5A, DENND5B, DERL3, DES, DIO2, DIPK2B, DKK1, DKK3, DMBT1, DNAAF11, DNAJB9, DNAJC10, DNAJC12, DNAJC15, DNASE1L3, DOC2B, DOCK10, DOCK11, DOCK2, DOCK4, DOCK8, DPEP1, DPP10, DPP4, DPT, DPY19L1, DPYD, DPYSL2, DPYSL3, DQX1, DRAM1, DSE, DSEL, DSG3, DTHD1, DUOX2, DUOXA2, DUSP1, DUSP10, DUSP4, DUSP5, DYSF, EAF2, EBF1, EDIL3, EDN1, EDNRA, EDNRB, EFEMP1, EFEMP2, EFNA1, EFNA5, EGF, EGFL6, EGLN3, EGR1, EGR3, EHD2, EHD3, EIF1AY, ELAPOR2, ELK3, ELL2, ELMO1, ELOVL5, EMB, EMCN, EML1, EMP1, EMP3, ENG, ENKUR, ENPEP, ENPP1, ENPP2, ENPP3, ENTPD1, ENTPD3, EPC1, EPHA2, EPHA3, EPHB3, EPSTI1, ERAP2, EREG, ERG, ERO1A, ERO1B, ERRFI1, ETS1, EVI2A, EVI2B, F13A1, F2R, F2RL2, F3, F5, FABP2, FABP4, FABP5, FABP6, FADS1, FADS2, FAM13C, FAM171B, FAM177B, FAM20C, FAM25C, FAM3B, FAP, FAT4, FAXDC2, FBLN1, FBLN2, FBLN5, FBN1, FBXO16, FBXO32, FBXW10B, FBXW7, FCAR, FCER1G, FCGR1A, FCGR2A, FCGR2B, FCGR3A, FCHSD2, FCN1, FCN3, FCRL5, FERMT2, FERMT3, FFAR2, FGF2, FGF7, FGFBP1, FGL2, FGR, FHL1, FHL5, FIBIN, FILIP1L, FKBP10, FKBP11, FLI1, FLNA, FLRT2, FLRT3, FLT1, FLVCR2, FMNL1, FMNL3, FMO1, FMO3, FMOD, FN1, FNDC1, FOLH1, FOLR2, FOS, FOSB, FOXP2, FPR1, FPR2, FPR3, FRAS1, FRMD1, FRZB, FSIP2, FST, FSTL1, FUT8, FXYD5, FYB1, FYN, G0S2, GABBR1, GABRA2, GABRE, GABRP, GALNT15, GAS2L3, GASK1B, GATM, GBA3, GBP1, GBP2, GBP3, GBP4, GBP5, GCA, GCNT4, GDA, GDF15, GDPD2, GDPD3, GEM, GFPT2, GFRA2, GFUS, GGH, GGT5, GHR, GIMAP1-GIMAP5, GIMAP4, GIMAP7, GJA1, GJA5, GJB5, GJC1, GK, GK3, GLB1L2, GLCCI1, GLDN, GLI3, GLIPR1, GLIPR2, GLIS3, GLRX, GLT1D1, GLT8D2, GLYATL1, GMDS, GMFG, GNA15, GNAI2, GNB4, GNG11, GNG2, GNLY, GOLGA8B, GOLT1B, GP2, GPC6, GPD1, GPM6B, GPNMB, GPR132, GPR137B, GPR141, GPR15, GPR155, GPR171, GPR176, GPR183, GPR34, GPR4, GPR65, GPR84, GPRC5B, GPRIN3, GPX3, GPX7, GPX8, GRAMD1B, GRAMD2A, GREM1, GREM2, GRHL3, GRIN3A, GRK3, GRK5, GSAP, GSDMB, GSN, GSTA1, GSTM1, GSTM3, GSTM4, GSTM5, GSTT1, GTSF1, GUCY1A1, GUCY1B1, GULP1, GXYLT2, GYG2, GYPC, H2AC15, H2AC4, H2BC3, H4C13, H4C6, HACD4, HAPLN1, HAS2, HAUS6, HAVCR1, HAVCR2, HBA2, HBB, HBEGF, HCAR2, HCAR3, HCK, HCLS1, HDGFL3, HECW2, HEG1, HGF, HHEX, HHIP, HIP1, HIVEP2, HK2, HK3, HKDC1, HLA-DMA, HLA-DMB, HLA-DOA, HLA-DOB, HLA-DPA1, HLA-DPB1, HLA-DQA1, HLA-DQA2, HLA-DQB1, HLA-DRA, HLA-DRB1, HLA-DRB3, HLA-DRB5, HMGCS1, HOXA6, HOXA7, HOXD10, HOXD11, HOXD12, HOXD13, HP, HPGDS, HPSE, HRCT1, HRH2, HRH4, HS3ST3B1, HSD11B1, HSD17B2, HSD17B6, HSPA13, HSPA4L, HSPB6, HSPB8, HTR1D, HTR4, HTRA3, HYAL1, HYCC1, ICAM1, ICAM2, ICAM3, ICOS, IDO1, IER3, IFI16, IFI30, IFI44, IFI44L, IFI6, IFIT1, IFIT2, IFIT3, IFITM1, IFITM2, IFNAR2, IFNG, IFNGR1, IFRD1, IGF2BP3, IGFBP2, IGFBP4, IGFBP5, IGFBP7, IGSF6, IGSF9, IKBIP, IKZF1, IKZF3, IL10RA, IL11, IL13RA2, IL17RB, IL17REL, IL18R1, IL18RAP, IL1A, IL1B, IL1R1, IL1R2, IL1RAP, IL1RN, IL21R, IL22, IL24, IL2RA, IL2RB, IL33, IL33R, IL3RA, IL6, IL7R, IMPA1, INF2, INHBA, INPP5D, INSC, INSL5, IRAK2, IRAK3, IRF1, IRF4, ISLR, ITGA2, ITGA4, ITGA5, ITGA8, ITGAL, ITGAM, ITGAX, ITGB2, ITGB3, ITGB6, ITLN2, ITM2A, ITPRID1, JAK2, JAK3, JAM2, JAM3, JAML, JCHAIN, JUN, JUNB, KCNA3, KCNAB2, KCND3, KCNE3, KCNJ15, KCNJ2, KCNJ3, KCNMA1, KCNN3, KCNS3, KDELR3, KDM5D, KDR, KIAA0040, KIF5C, KIR3DL3, KIRREL1, KIT, KLF12, KLF7, KLHL5, KLHL6, KLK10, KLK6, KLK7, KLK8, KLRC4-KLRK1, KMO, KNG1, KNTC1, KRT17, KRT23, KRT6A, KRT6B, KRT7, KRTAP13-2, L1TD1, LACTB2, LAIR1, LAMA4, LAMC1, LAMC2, LAMP3, LAPTM5, LAX1, LBH, LBP, LCN2, LCP1, LCP2, LDB2, LDLRAD3, LEF1, LGALS1, LGALS2, LGI1, LGR5, LHFPL6, LIF, LIFR, LILRA1, LILRA2, LILRA3, LILRA5, LILRB1, LILRB2, LILRB3, LILRB4, LIPA, LIPG, LIPN, LMO3, LMOD1, LOX, LOXL2, LPCAT1, LPGAT1, LPIN1, LPXN, LRP4, LRP8, LRRC32, LRRC66, LRRC8C, LRRCC1, LRRK2, LRRN1, LRRN2, LSAMP, LTBP2, LUM, LY6E, LY6G5B, LY75-CD302, LY96, LYN, LYPD6B, LYST, LYVE1, LYZ, MAB21L3, MAEL, MAMDC2, MANEA, MAOB, MAP1B, MAP3K20, MAP3K8, MAP4K4, MAPK6, MASP1, MCAM, MCOLN2, MCTP1, MCUB, ME1, MEDAG, MEF2C, MEFV, MEIS1, MEP1B, MET, METTL24, MFAP4, MFAP5, MFGE8, MFSD2A, MGAM, MGP, MGST2, MILR1, MLKL, MME, MMP1, MMP10, MMP12, MMP13, MMP14, MMP19, MMP2, MMP25, MMP3, MMP7, MMP8, MMP9, MMRN1, MNDA, MOXD1, MPDZ, MPEG1, MPV17L, MRC1, MRC2, MS4A14, MS4A2, MS4A4A, MS4A6A, MS4A8, MSC, MSLN, MSMO1, MSN, MSR1, MSRB3, MST1, MT-ND2, MT-ND6, MT1A, MT1E, MT1F, MT1G, MT1H, MT1M, MT1X, MT2A, MTMR11, MTNR1A, MUC17, MUC5B, MUC6, MUCL1, MUSK, MX1, MX2, MXD1, MXRA5, MYCT1, MYEOV, MYH11, MYL9, MYLK, MYO15B, MYO1F, MYO1G, MYO5A, MYOCD, MYRFL, MZB1, NABP1, NAIP, NAMPT, NAP1L1, NBEAL1, NCF1, NCF2, NCF4, NCKAP1L, NCOA7, NCR3LG1, NDNF, NDUFC2-KCTD14, NEDD4, NETO2, NEUROD1, NEXN, NFATC2, NFE2, NFIA, NFIL3, NFKB2, NFKBIA, NFKBIZ, NHERF4, NIBAN1, NID1, NID2, NLGN4Y, NLRC4, NLRP12, NLRP2, NLRP3, NMI, NMUR2, NNMT, NOS2, NOTCH3, NPIPB6, NPIPB9, NPL, NPSR1, NPTX2, NQO1, NR1H4, NR3C1, NR4A1, NR4A2, NR4A3, NREP, NRG1, NRN1, NRP1, NRP2, NT5DC2, NT5DC3, NTRK2, NTS, NUCB2, NUGGC, NUP210, NUPR1, NXF3, NXN, NXPE3, OAS1, OAS2, OAS3, OASL, OCIAD2, ODC1, OGFRL1, OGN, OLFM4, OLFML1, OLFML2B, OLFML3, OLR1, OR11H1, OR2A7, OR2J3, OR2L8, OR2M7, OR4F29, OR4K2, OR4M2, OR51E2, OR52N1, OR52N5, ORAI2, OSBPL3, OSM, OSMR, OTC, OTOP2, OXGR1, P2RX7, P2RY13, P2RY14, P2RY8, P3H2, P4HA1, PADI4, PALM2AKAP2, PALMD, PANX1, PAPPA, PAQR5, PARP14, PARP9, PARVG, PBX1, PCDH17, PCDH18, PCDH20, PCDHB14, PCDHB4, PCNX1, PCOLCE, PCSK1, PCSK5, PDCD1LG2, PDE10A, PDE4B, PDE5A, PDE7B, PDE9A, PDGFD, PDGFRA, PDGFRB, PDK1, PDK4, PDLIM3, PDPN, PDZK1IP1, PEA15, PECAM1, PER3, PFKFB3, PFKP, PFN2, PGAP1, PGM5, PHGDH, PHLDA1, PHLDB2, PI15, PI3, PIGN, PIK3AP1, PIK3CG, PIK3R3, PIK3R5, PILRA, PILRB, PIM2, PIP4K2A, PIP4P2, PITPNC1, PIWIL4, PKDCC, PKIB, PLA1A, PLA2G2D, PLA2G4A, PLA2G7, PLAAT2, PLAAT4, PLAT, PLAU, PLAUR, PLCB1, PLEK, PLEK2, PLEKHS1, PLK2, PLK3, PLLP, PLN, PLOD2, PLP1, PLS3, PLTP, PLVAP, PLXDC1, PLXDC2, PLXNC1, PLXND1, PM20D2, PMAIP1, PMP22, PNLIPRP2, PNP, PNPLA4, PNPO, PON3, POPDC1, POPDC3, POSTN, POU2AF1, PPIF, PPM1K, PPP1R15A, PPP1R16B, PPP1R18, PPT1, PPY, PRCP, PRDM1, PRELP, PREX1, PREX2, PRF1, PRICKLE2, PRKAA2, PRKAR2B, PRKCB, PRKCH, PRKG2, PRNP, PROK2, PROM1, PRR16, PRRX1, PRSS1, PRSS2, PRSS23, PRUNE2, PRXL2C, PSAT1, PSMB9, PSTPIP2, PTAFR, PTCH1, PTCH2, PTGDR, PTGES, PTGFR, PTGIS, PTGS1, PTGS2, PTP4A3, PTPN13, PTPN22, PTPRC, PTPRM, PTPRO, PTPRR, PTX3, PUDP, PXDC1, PXDN, PXK, PYGL, PYY, QKI, QPCT, RAB23, RAB27B, RAB30, RAB31, RAB8B, RAC2, RAI14, RAMP2, RARB, RARRES1, RASA3, RASD2, RASGRF2, RASGRP1, RASGRP3, RASGRP4, RASSF2, RASSF5, RBM24, RBMS1, RBMS3, RBMY1J, RBP4, RBPMS, RCAN2, RDX, RECQL, REG1A, REG3A, REG4, RERG, RESF1, RFLNB, RFTN1, RFTN2, RFX6, RGCC, RGS1, RGS13, RGS18, RGS2, RGS4, RGS5, RGS7BP, RHOD, RHOF, RHOH, RHOJ, RHOU, RIGI, RILPL2, RIPK2, RIPOR2, RNASE1, RNASE6, RND1, RNF144B, RNF152, RNF157, RNF186, RNF213, RNF24, ROBO1, ROPN1L, RPS4Y1, RPS4Y2, RRAGD, RSAD2, RSPO3, RSRP1, RTEL1, RUNDC3B, RUNX2, S100A11, S100A12, S100A3, S100A4, S100A8, S100A9, S100B, S100P, S1PR1, SAA1, SAA2, SAA2-SAA4, SACK1A, SACS, SAMD9, SAMD9L, SAMHD1, SAMSN1, SAT1, SC5D, SCD, SCEL, SCGN, SCIMP, SCN7A, SCN9A, SCNN1G, SCPEP1, SCRN1, SCUBE2, SDC2, SDK1, SDR16C5, SEC11C, SEC14L1, SECTM1, SELE, SELENOM, SELL, SELP, SELPLG, SEMA3A, SEMA3D, SEMA4A, SEMA4D, SEMA5A, SEMA6D, SEMG1, SERPINA1, SERPINA3, SERPINB1, SERPINB2, SERPINB3, SERPINB4, SERPINB5, SERPINB7, SERPINB8, SERPINB9, SERPINE1, SERPINE2, SERPINF1, SERPING1, SERPINH1, SERPINI1, SERTAD4, SESN3, SFMBT2, SFRP2, SFTPA2, SGCE, SGMS2, SGTB, SH2D1B, SH3BP5, SH3PXD2B, SHC3, SI, SIGLEC14, SIGLEC5, SIGLEC9, SIK1, SIRAL2, SIRPA, SIRPB1, SKIL, SLA, SLAIN1, SLAMF1, SLAMF6, SLAMF7, SLAMF8, SLC11A1, SLC15A1, SLC15A2, SLC16A1, SLC16A10, SLC16A14, SLC16A4, SLC16A6, SLC16A9, SLC19A3, SLC1A1, SLC1A3, SLC1A4, SLC20A1, SLC22A3, SLC22A4, SLC25A37, SLC26A4, SLC28A2, SLC28A3, SLC2A14, SLC2A3, SLC35A1, SLC36A1, SLC37A2, SLC3A1, SLC40A1, SLC43A3, SLC44A5, SLC51A, SLC6A14, SLC6A19, SLC6A20, SLC6A6, SLC7A11, SLC7A2, SLC7A5, SLC7A7, SLC7A8, SLC8A1, SLC9A3, SLC9A7, SLC9A9, SLC9B1, SLC9B2, SLCO1B3, SLCO3A1, SLCO4A1, SLCO4C1, SLFN11, SLFN5, SLITRK6, SLPI, SMAP2, SMARCA1, SMOC1, SMOC2, SMOX, SNAI2, SNRPG, SNX10, SNX2, SOCS1, SOCS3, SOD1, SOD2, SORBS1, SORBS2, SORD, SOSTDC1, SP110, SP140, SPA17, SPAG4, SPARC, SPARCL1, SPART, SPCS3, SPI1, SPIB, SPINK4, SPNS2, SPOCK2, SPON1, SPON2, SPP1, SPRR1B, SPRR2A, SQLE, SRD5A3, SRGAP2, SRGAP2C, SRGN, SRPX, SRPX2, SST, ST3GAL1, ST6GAL1, ST6GAL2, ST8SIA4, ST8SIA6, STARD4, STAT1, STAT4, STC1, STEAP4, STK17B, STMN2, STOM, STOX1, STRIP2, STS, STX11, STX2, SUCNR1, SULF1, SULT1C2, SULT1C3, SULT1E1, SVBP, SVEP1, SWAP70, SYNPO2, SYT11, SYT13, SYTL3, SYTL5, TACSTD2, TAF9B, TAGAP, TAGLN, TAP1, TAP2, TARP, TASL, TBC1D9, TBCEL, TCF21, TCF4, TCIM, TCN1, TCN2, TDO2, TDRD1, TEK, TENT5C, TFAP2A, TFAP2C, TFEC, TFF1, TFF2, TFPI, TFPI2, TGFB1, TGFB2, TGFB3, TGFBI, TGFBR3, TGM2, THBD, THBS1, THBS2, THEMIS2, THRB, THY1, TIE1, TIFA, TIMD4, TIMP2, TIMP3, TLL1, TLR1, TLR2, TLR4, TLR6, TLR7, TLR8, TM4SF1, TM4SF18, TM4SF20, TM4SF4, TM4SF5, TM6SF1, TM6SF2, TMED6, TMEM119, TMEM140, TMEM150B, TMEM154, TMEM156, TMEM163, TMEM220, TMEM229A, TMEM229B, TMEM38B, TMEM45A, TMEM47, TMEM63C, TMEM71, TMIGD1, TMOD2, TMPRSS15, TMT1A, TMTC1, TNC, TNF, TNFAIP2, TNFAIP3, TNFAIP6, TNFAIP8, TNFRSF11B, TNFRSF12A, TNFRSF17, TNFRSF1B, TNFRSF9, TNFSF13B, TNFSF8, TNIP3, TNS1, TNS4, TP53INP1, TPH1, TPK1, TPM2, TPSAB1, TPSG1, TPST1, TRAF1, TRAF3IP3, TREM1, TRHDE, TRIM15, TRIM22, TRIM29, TRIM31, TRIM40, TRPA1, TRPS1, TSC22D3, TSHZ2, TSHZ3, TSPAN11, TSPAN18, TSPAN2, TSPAN7, TSPYL5, TSTD3P, TUBA1A, TUSC3, TXLNB, TYROBP, UBD, UCP2, UGT2B10, UGT2B11, UGT2B15, UGT2B17, UGT2B7, UNC13D, UNC5CL, USP17L15, USP18, USP9Y, UTY, VAMP1, VAV1, VCAM1, VCAN, VEGFA, VGLL3, VIM, VIP, VLDLR, VNN1, VNN2, VSIG1, VSIG4, VSNL1, VSTM2A, VWF, WARS1, WIPF1, WNT2, WNT5A, WSB1, WWTR1, XAF1, XBP1, XDH, XKR9, XPNPEP2, XRRA1, YPEL2, ZC3H12A, ZDBF2, ZEB1, ZEB2, ZFAND2A, ZFP36, ZFY, ZG16B, ZNF124, ZNF215, ZNF267, ZNF382, ZNF385D, ZNF429, ZNF43, ZNF521, ZNF532, ZNF675, ZNF681, ZNF724, ZNF730, ZNF737, ZNF814, ZNF816-ZNF321P
Column: 210_2023_2900_MOESM1_ESM.xlsx-WGCNA-REG1B

Genes (21): ADM, AGT, CCL2, CXCL10, CXCL11, CXCL2, DUOX2, FLT1, ICAM1, IL1A, IL1B, IL6, KDR, LYZ, MMP9, NOS2, PLAU, PTGS2, SPP1, STAT1, TLR4
Column: 210_2023_2900_MOESM1_ESM.xlsx-PPI-node1

Genes (23): ADM, AGT, CCL2, CXCL10, CXCL11, CXCL2, DUOX2, EDNRA, FLT1, ICAM1, IL1A, IL1B, IL6, KDR, LYZ, MMP9, NOS2, PLAU, PTGS2, SPP1, STAT1, TLR4, VCAM1
Column: 210_2023_2900_MOESM1_ESM.xlsx-PPI-node2

Genes (5): AGT, CXCL2, DUOX2, LYZ, MMP9
Column: 210_2023_2900_MOESM1_ESM.xlsx-immune_target_cor-Gene

Paper: PMC11166790
